Gene lists read by software from the paper's tables and supplementary files (Rummagene). Names were converted to human gene symbols, whatever the organism studied; row order is not kept.

Genes (1124): AADACL4, AASDHPPT, ABCC5, ACADS, ACOT11, ACOT7, ACOX2, ACSF3, ACSL1, ACVR1, ADAMTS18, ADAMTS19, ADARB2, ADCY1, ADCY8, ADCYAP1, ADD2, ADD3, ADGRG6, ADGRL3, ADSS1, AFF3, AGGF1, AGPAT4, AGTPBP1, AHNAK2, AIDA, AK3, AK5, AKAIN1, AKAP19, AKIRIN2, AKTIP, ALCAM, AMPH, ANGPTL2, ANKRD10, ANKRD12, ANKRD24, ANKRD40, ANKRD66, ANXA2, ANXA5, ANXA7, AOAH, AOPEP, AP1S3, AP3B1, AP3M1, AP4E1, APBA1, APH1A, APOD, APOH, AQP1, AQR, ARC, ARFGEF1, ARFGEF3, ARHGAP24, ARHGAP26, ARHGEF10, ARHGEF3, ARMC2, ARPP19, ARRDC4, ASIC2, ASTE1, ASZ1, ATOH8, ATP10A, ATP1A1, ATP2A2, ATP2B4, B3GALT2, B4GALT6, BANP, BASP1, BBS12, BBS5, BCAR3, BCAS1, BCL2L13, BCL9L, BEND3, BHLHE22, BHLHE41, BIN1, BIRC2, BLOC1S4, BMAL2, BMERB1, BNIP2, BOD1L1, BOK, BORCS5, BRINP2, BST1, BTBD10, BTBD3, C1QL3, C1QTNF3, C1QTNF4, C21orf91, C6orf52, C7, C9orf40, C9orf85, CA10, CABP7, CACNA1C, CACNA1H, CACNG4, CADPS, CADPS2, CALB1, CALB2, CALN1, CAMK1D, CAMK2A, CAMK2B, CAMK2D, CAMK2N1, CAMK4, CAMKK2, CANT1, CAP2, CAPRIN1, CARF, CASP2, CAST, CAT, CAVIN4, CBFA2T3, CBFB, CBLN1, CCDC149, CCDC6, CCDC85A, CCDC91, CCDC92, CCN2, CCNB2, CCND2, CCNG1, CCNO, CD109, CD82, CD9, CD99, CDA, CDH10, CDH11, CDH13, CDH19, CDH22, CDH4, CDH8, CDH9, CDK13, CDKL1, CDV3, CDYL, CELF4, CENPC, CENPF, CEP15, CETN2, CGNL1, CHGB, CHID1, CHLSN, CHMP2B, CHODL, CHRNA3, CHRNA5, CHRNA7, CIBAR1, CIT, CKAP5, CLDN20, CLDN24, CLDND1, CLGN, CLOCK, CLSTN1, CLSTN2, CLVS2, CMIP, CNNM1, CNTN1, CNTNAP2, COG6, COL4A2, COL4A5, COL9A1, COLEC12, CP, CPLX3, CPNE4, CRAMP1, CRBN, CREB5, CREG2, CREM, CRH, CRHR1, CRTAC1, CRTC1, CRY1, CRYBG3, CRYM, CSGALNACT1, CSNK1G1, CSNK1G3, CSRNP3, CSRP1, CUL2, CUL3, CWC22, CWC27, CWF19L1, CYBA, CYP27A1, CYS1, CYTH3, DAB1, DAB2, DACH1, DACH2, DAP, DCAF17, DCLK2, DCP1A, DCUN1D2, DCUN1D3, DENND5A, DENR, DGKE, DGKI, DGKK, DGLUCY, DHX8, DIMT1, DIPK1C, DIRAS2, DISC1, DLG1, DLG2, DLGAP2, DLGAP4, DMAP1, DMGDH, DNAJB14, DOC2B, DOCK10, DOCK9, DOK4, DOK6, DOT1L, DPP10, DPP4, DPY19L3, DPYD, DPYSL3, DRD3, DTL, DVL1, DYNC2LI1, EAF1, EAF2, EDIL3, EFL1, EFNA5, EFR3A, ELAVL1, ELF1, ELFN1, ELMO1, ELOA, ELOVL4, ENAH, ENGASE, ENHO, ENPP2, ENTPD1, EPAS1, EPB41L3, EPHA5, EPHA7, EPHB3, EPS15, EPS15L1, EPSTI1, ERC2, ERCC3, ERCC6, ERCC8, ERI1, ERICH1, ERO1A, ESRRG, ETNPPL, ETV5, EWSR1, EXOC6, EZH2, F2RL2, FA2H, FABP5, FAM120B, FAM135A, FAM13C, FAM184A, FAM20C, FAM221A, FAM234B, FAM43B, FAM89A, FAR2, FASTKD3, FAT2, FAT3, FBXO34, FBXO42, FDFT1, FDX1, FDXR, FECH, FGF10, FGF13, FGFR2, FHOD1, FIBCD1, FILIP1, FILIP1L, FLT4, FLVCR1, FMNL2, FN1, FNDC9, FOXP2, FOXP4, FRMD6, FRMPD4, FRZB, FSTL4, FTO, FUT8, FXYD2, FZD8, FZD9, FZR1, GAB1, GAB2, GABRA1, GABRG1, GAD1, GADD45G, GALC, GALE, GALNT15, GALNT18, GALNT3, GALNT9, GALNTL6, GCC2, GCNA, GDA, GDPD1, GGACT, GJB1, GJE1, GLCCI1, GLDN, GLIPR1, GLIPR2, GLRX3, GNAL, GNAO1, GNB4, GNB5, GNG4, GNL3, GNPTAB, GOLGB1, GPALPP1, GPC3, GPM6B, GPR139, GPR162, GPR22, GPR52, GPR78, GPR85, GPRC5B, GRIA4, GRID2, GRIK2, GRIK3, GRIN1, GRM1, GRM3, GRM7, GRPEL2, GSG1L, GSKIP, GSN, GTF2A1, GTF2H1, GUCD1, H1-0, H2BC21, HABP4, HBA1, HBS1L, HDAC11, HDAC9, HEATR5B, HEG1, HFM1, HHIP, HHIPL1, HHIPL2, HLCS, HMGB2, HMGN5, HNRNPA0, HNRNPA2B1, HOXA5, HPCAL1, HS1BP3, HS3ST1, HS6ST1, HSD17B12, HSD17B4, HTR1D, HTR7, HYCC1, ID2, ID4, IFITM10, IFNGR1, IFT88, IGSF9B, IKBIP, ILDR2, INCENP, INO80, INSM1, IP6K2, IRF2BPL, IRX3, IRX5, ISOC1, ITGA1, ITM2C, ITPKA, ITPR1, ITPR2, ITPRID2, IWS1, JADE3, JMY, JUN, KANK1, KATNB1, KAZALD1, KBTBD3, KCNA1, KCNA4, KCNAB1, KCNAB2, KCNC1, KCNC4, KCNF1, KCNH5, KCNIP1, KCNIP4, KCNJ11, KCNK12, KCNK2, KCNMB2, KCNN2, KCNQ2, KCNQ3, KCNQ5, KCNS1, KCNS2, KCNT1, KCTD21, KCTD5, KCTD8, KDM4A, KDM6A, KIAA0586, KIAA1549, KIAA1549L, KIF26A, KIF27, KLF2, KLF7, KLHDC3, KLHL13, KLHL29, KLHL32, KMT2E, KMT5B, KPNA5, L3MBTL1, LAMA2, LAMA4, LAMP1, LANCL3, LAPTM4B, LARP6, LBH, LCOR, LDAH, LDB2, LEMD3, LGALS1, LGR5, LHX1, LHX6, LIPG, LITAF, LPAR1, LPCAT1, LPCAT2, LRATD1, LRP12, LRP8, LRRC1, LRRC40, LRRC7, LRRC8B, LRRFIP2, LRRTM2, LSM1, LUC7L, LYPLA1, LZIC, MADD, MAF, MAGI2, MALT1, MAMDC2, MAML1, MAML2, MAN1A2, MANEAL, MAOA, MAP3K14, MAP3K9, MAP4, MAP4K3, MAP6, MAP7D3, MAPKBP1, MARVELD3, MAST2, MAST3, MATCAP1, MBP, MC5R, MCF2L, MCOLN3, MCUR1, MED13L, MEF2C, MEGF10, MEGF11, MERTK, MFAP3L, MGAT5, MIB1, MICU3, MIGA2, MINAR1, MINPP1, MIOS, MKNK1, MKX, MLF2, MLH1, MMD, MMD2, MMP16, MMP17, MNS1, MORN4, MOSPD2, MPLKIP, MPP2, MPPED1, MPPED2, MPZL3, MRPS18C, MRPS25, MRPS5, MS4A15, MSH6, MTCL1, MTERF2, MTFR2, MTMR6, MTMR9, MTSS2, MTURN, MTUS1, MTX3, MVD, MYBBP1A, MYCN, MYL10, MYO1E, MYO6, MYOM1, NALF1, NAPEPLD, NAXD, NCAPD2, NCAPD3, NCEH1, NCOA7, NDE1, NDNF, NDUFA12, NEBL, NEDD1, NETO1, NEURL1B, NEXN, NFATC2, NFATC3, NGB, NHERF1, NHS, NHSL2, NICN1, NICOL1, NIM1K, NIN, NKAIN2, NKAIN3, NKAP, NKX6-2, NMB, NME6, NMU, NOL11, NOS1AP, NOVA1, NPTXR, NPY1R, NR1H3, NR2F1, NR2F2, NR4A2, NRG1, NRK, NRP1, NRXN3, NSD2, NSG2, NSMCE4A, NT5C3A, NTNG2, NUAK1, NUCB2, NUDT9, NUP153, NUSAP1, ODF2, OGFR, OPCML, OPRD1, OPRL1, ORAI1, ORAI2, OSTM1, OTOS, OTULIN, P4HA2, PACSIN1, PACSIN2, PAK5, PAM16, PARD3, PARD3B, PAX2, PCBP3, PCDH1, PCDH19, PCDH20, PCDH7, PCDH9, PCK1, PCMTD1, PCSK7, PCYT2, PDCD10, PDE1A, PDE3B, PDE5A, PDE7B, PDE8A, PDE8B, PDGFA, PDGFB, PDK1, PDZRN4, PECR, PENK, PEX1, PEX11B, PEX3, PFKP, PHACTR1, PHF13, PHF21B, PHGDH, PHLDB1, PICALM, PIEZO2, PIK3R4, PITPNM1, PKIB, PKIG, PLA2G7, PLEKHA7, PLOD2, PLP1, PLPP4, PLXNA2, PNISR, PNPLA1, PNPLA4, POLD1, POLQ, POP4, PPARGC1A, PPFIA4, PPM1M, PPP1R16B, PPP1R7, PPP2R3B, PPP2R5C, PPP3CA, PPP4R4, PPWD1, PRKAG2, PRKAR1B, PRKAR2B, PRKCA, PRMT3, PRMT8, PROC, PROM1, PROSER2, PROX1, PRPF39, PRR5, PRR5L, PRSS12, PSD, PSIP1, PSMB1, PSMF1, PTBP2, PTBP3, PTCH1, PTK2, PTK2B, PTPDC1, PTPRE, PTPRG, PTPRM, PTPRN, PTPRT, PTPRU, PTTG1, PUS7, PVALB, QKI, QSER1, RAB11FIP4, RAB26, RAB38, RAB39A, RAB3IP, RAB5A, RAB6B, RAI14, RAMP1, RANBP2, RAPGEF4, RAPGEF5, RASGRF2, RASL10B, RASSF8, RBL1, RBM38, RBP1, RCBTB1, RELL1, RELN, RER1, RERGL, REV3L, RFTN1, RGL1, RGN, RGP1, RGS14, RGS17, RGS2, RGS20, RGS3, RGS7BP, RGS9, RHOB, RHOBTB1, RHOBTB3, RHOU, RIC8A, RIMS1, RMC1, RMND5A, RNF11, RNF13, RNF141, RNF144A, RNF157, RNF168, RNF38, RNPC3, ROBO2, ROCK2, RORB, RPE65, RPP25, RPS6KA2, RPS6KA3, RPUSD1, RSPH1, RSPO2, RSPO3, RTN4RL1, RUFY1, RYK, RYR3, SAMD10, SASH1, SCAF8, SCAMP1, SCARF2, SCG3, SCN3B, SCRG1, SCRT2, SDC1, SDF4, SDK1, SEC22B, SEC22C, SEMA6A, SEPTIN3, SEPTIN5, SEPTIN6, SERTAD2, SFRP1, SFSWAP, SGK3, SH3BGRL3, SH3GL2, SH3GL3, SHC2, SHC3, SHC4, SHF, SHISA2, SHROOM3, SIAH3, SIPA1L1, SIPA1L2, SKAP2, SKIL, SLAIN1, SLC12A2, SLC12A3, SLC13A4, SLC15A2, SLC16A3, SLC17A5, SLC1A1, SLC22A7, SLC24A4, SLC25A15, SLC25A29, SLC33A1, SLC35D3, SLC35F4, SLC35G2, SLC36A1, SLC39A9, SLC44A5, SLC46A3, SLC4A11, SLC4A3, SLC60A2, SLC68A1, SLC7A11, SLC8A1, SLF1, SMARCAD1, SMCHD1, SMIM3, SMURF1, SMYD3, SNCA, SNRNP48, SNTG1, SNX14, SNX16, SOX2, SOX21, SOX5, SOX8, SOX9, SPAG9, SPAST, SPATS2L, SPECC1, SPINK5, SPOCK3, SPOUT1, SPPL2A, SPRED1, SPRY2, SRD5A3, SRP54, SRSF6, SS18, ST3GAL6, ST6GALNAC5, ST8SIA1, ST8SIA2, ST8SIA4, ST8SIA5, STAC, STARD13, STARD5, STK17A, STK39, STXBP6, SUPT20H, SUSD4, SVEP1, SYNCRIP, SYNPR, SYT1, SYT13, SYT14, SYT6, SYT9, TAC1, TAFA1, TAFA3, TAFA5, TAPT1, TAS1R1, TBC1D1, TBC1D10A, TBC1D22A, TBC1D22B, TBC1D5, TDG, TECPR1, TECR, TEKT1, TENM1, TFAP2B, TFRC, TGFB3, THSD7A, THSD7B, THUMPD2, TIAL1, TIGAR, TIMP3, TIPE3, TIPIN, TLCD5, TLE1, TLE2, TLL1, TMCC3, TMEFF1, TMEM108, TMEM120B, TMEM121, TMEM132E, TMEM163, TMEM178A, TMEM186, TMEM196, TMEM258, TMEM63A, TMEM64, TMTC2, TMTC4, TNFRSF6B, TNNT3, TNS1, TOM1L1, TOX, TOX2, TOX3, TPBG, TPBGL, TPPP, TPRG1L, TRAIP, TRAK1, TRAPPC10, TRARG1, TRIM23, TRMT9B, TRPC3, TRPC5, TRPM1, TSEN54, TSPAN18, TSPAN2, TTC7A, TTC7B, TTI2, TTL, TTLL1, TUBB2A, TUBGCP6, TULP2, TWF2, TXLNG, UAP1L1, UBALD1, UBE2D1, UBE4B, UBIAD1, UBR1, UGT8, UNC5B, UNC5C, UPF3A, UQCR11, USH1C, USP15, USP34, USP45, USP49, USP6NL, USP8, USPL1, UTP18, UTRN, VASH1, VAT1L, VGLL3, VLDLR, VMP1, VPS36, VPS37B, VSTM2A, VXN, WARS1, WASHC3, WDR33, WDR70, WDR91, WDSUB1, WEE1, WNT4, WNT7A, YAE1, YAF2, YEATS4, YIPF4, YPEL1, YTHDF3, ZBTB10, ZBTB16, ZBTB33, ZBTB34, ZBTB48, ZC3H14, ZCCHC14, ZCCHC24, ZCCHC4, ZDHHC22, ZEB2, ZER1, ZFAND3, ZFAT, ZFC3H1, ZFYVE19, ZFYVE28, ZMYM2, ZMYND8, ZNF143, ZNF281, ZNF365, ZNF407, ZNF488, ZNF503, ZNF536, ZNF609, ZNF639, ZNF644, ZNF804A, ZNF830, ZSWIM5, ZSWIM6
Column: 12864_2018_4578_MOESM1_ESM.xlsx-Table_S5-Table_S5_List_of_genes_that_are_differentially_regulated_in_nXIIts_vs_SSP

Genes (614): AAMDC, ABL2, ABLIM2, ACSL3, ACTN1, ADAM22, ADCY2, ADGRL3, AFDN, AGFG1, AGPAT3, AGPAT4, AIF1L, AK1, AK5, AKAP5, ALCAM, AMACR, ANKFN1, ANKS1B, AP2A2, APC, APP, AQP3, ARHGAP6, ARHGEF7, ARID5B, ARK2C, ARL6IP5, ARMH4, ARNT2, ARPC5, ARPP19, ARPP21, ASAP2, ASIC1, ASTN1, ASXL3, ATMIN, ATOSA, ATP2A2, ATP2A3, ATP2B1, ATP2B4, ATP5F1D, ATP8A1, AUTS2, B3GALT1, B4GALT3, B4GALT4, B4GALT5, BACH2, BAIAP2, BCL9, BEND5, BHLHE22, BHLHE41, BICD1, BLVRA, BOC, BORCS6, BRINP3, BRS3, C1QTNF3, C2CD4C, C3orf18, CA10, CA2, CAAP1, CABIN1, CABP1, CACNA1C, CACNA1D, CACNA1G, CACNA1I, CACNA2D3, CACNG4, CACNG5, CADM1, CALM1, CAMK1D, CAMTA1, CANT1, CBX4, CCNK, CD247, CDC16, CDC42BPB, CDH19, CDH2, CDH4, CDH7, CDH8, CDK17, CDO1, CDYL2, CEBPD, CELF4, CELF5, CELSR3, CEP170B, CERS6, CFAP69, CHKA, CHST1, CHST11, CLMN, CLTCL1, CMIP, CMSS1, CNOT6, CNRIP1, CNTN6, CNTNAP4, COL25A1, COL9A1, CORO2A, CPE, CPEB1, CPNE2, CPNE4, CPSF7, CRAMP1, CREG2, CREM, CRMP1, CSRNP3, CTTNBP2, CUEDC1, CWC27, CXCL14, CXXC4, CYLD, DACT1, DACT2, DAPK1, DCAF1, DENND2A, DESI2, DGKB, DGKQ, DIRAS2, DLGAP2, DLX2, DNAJC10, DOCK4, DOK4, DOK6, DPP6, DPYSL4, DRD2, DUSP4, E2F5, ECE2, EFNB2, ELAPOR2, ENGASE, EPB41, EPB41L4B, EPS8, ERO1B, ETNK1, FABP5, FAM107B, FAM110B, FAM131B, FAM135A, FAM169A, FAM81A, FBXL4, FBXO11, FBXW7, FDX1, FGD3, FGD6, FGF14, FHDC1, FHOD3, FIGN, FLRT3, FNDC3A, FNDC3B, FNDC4, FNIP1, FOXP2, FRMD6, FRMPD3, FSTL1, FUT4, FXN, FZD8, GABRA1, GALNT15, GALNT16, GAP43, GAS7, GBX1, GCC2, GDA, GDAP1, GFER, GIT1, GLI3, GMEB2, GNAQ, GNG4, GPD1, GPD1L, GPM6A, GPM6B, GPR162, GRAMD2B, GRIA2, GRIA4, GRID1, GRIK2, GRK3, GRM8, GSE1, GSG1L, GTF2IRD1, HEY1, HLF, HMCES, HMGXB4, HPCAL4, HS6ST2, HTR4, HYCC1, IAPP, ICA1, IGF2BP3, IL11RA, IL16, IL17D, ILDR2, INIP, INSR, IRF2BPL, ISL1, JAG1, JARID2, JAZF1, KALRN, KAT2B, KATNAL1, KAZN, KCNA3, KCNC2, KCNH5, KCNK2, KCNK5, KCNN3, KCNQ3, KCNQ5, KCNRG, KCTD8, KDM2B, KDM8, KHDRBS2, KIAA1549, KIAA1958, KIF26B, KLF6, KLF7, KLHL2, KLHL28, KLHL3, L3MBTL1, LAMP5, LANCL2, LDLRAD3, LIN7A, LMLN, LPAR1, LRCH2, LRFN5, LUZP1, LYPLAL1, MAFK, MAN1A2, MAP2, MAP2K1, MAP3K13, MAP3K2, MAPK6, MARCHF4, MARCKS, MBNL1, MBNL2, MCAT, ME1, MEF2D, MEX3A, MFAP3, MIA3, MID1, MKX, MLYCD, MNS1, MPC2, MPHOSPH6, MPPED1, MSI2, MT-CYB, MTCL1, MTMR10, MTNR1A, MXD4, NALCN, NAP1L1, NATD1, NAV3, NBEA, NCAM2, NCOR2, NDEL1, NDST3, NDUFA5, NEDD4, NEFM, NEK10, NELL1, NEO1, NEURL1B, NEXMIF, NHERF2, NHS, NINJ2, NKAIN2, NLGN4Y, NMB, NMT2, NOL4, NOVA1, NPR2, NPTX2, NR2F1, NR3C2, NRIP3, NRXN1, NRXN3, NSD2, NT5C1B, NTN4, NTNG1, NTRK2, NUS1, NYAP2, ODF2L, OGFR, OLFM3, OMG, ONECUT2, OPRD1, OPRL1, OPRM1, ORMDL2, OXCT1, P3H3, P4HTM, PAK6, PALM2AKAP2, PAM, PAQR8, PARP8, PATZ1, PAWR, PAX3, PBX3, PCDH10, PCDH17, PCDHA10, PCP4, PCSK2, PDE2A, PDE7B, PDE8A, PDGFA, PDIA5, PDXK, PELI2, PENK, PHF19, PHF21B, PHLDB2, PIAS4, PIK3C2A, PIP4K2B, PITPNM1, PITPNM2, PKM, PLAG1, PLCXD3, PLEKHF2, PLK2, PLPP7, PLPPR1, PLXNA4, PLXNC1, POLA1, POLDIP3, POLQ, POMT2, POU2F1, PPARGC1A, PPFIA2, PPFIA4, PPP1R14C, PPP2R2D, PPP4R2, PRDM11, PREX1, PRKACB, PRKAR2A, PRKCB, PRKCE, PRKG1, PRP4K, PSIP1, PTGR3, PTMA, PTPN12, PTPRA, PTPRN, PTPRR, PTPRZ1, PXYLP1, RAB11FIP4, RAB26, RAB3B, RAB40C, RADX, RAI14, RALGAPA1, RALYL, RAP1GAP, RAP2A, RAPH1, RASL11B, RBBP6, RBFOX1, RBM12B, RBM15B, RBM38, RCAN2, REEP3, RELT, RGMB, RGS20, RGS4, RIC8B, RIMKLB, RMND5A, RND3, RNF103, RNF144A, RNF146, RORB, RPP25, RPP40, RPRML, RTN1, RTN4RL1, RUNX1T1, RYR3, S1PR3, SCAI, SCG2, SCHIP1, SCN3A, SCN3B, SCN4B, SEMA3A, SEMA5A, SESN3, SEZ6L, SFMBT2, SGK3, SGMS1, SGSM1, SHANK2, SHISA9, SHISAL2A, SHROOM3, SIK2, SIX3, SKIL, SLC16A7, SLC1A1, SLC24A4, SLC25A15, SLC27A6, SLC2A13, SLC2A3, SLC49A4, SLC4A11, SLC5A3, SLC6A1, SLC6A8, SLC8A1, SLC8A3, SLIT2, SLITRK2, SLITRK3, SLITRK4, SNCA, SNU13, SNX3, SNX7, SOD1, SOSTDC1, SPRED1, SPTSSA, SRGAP2, SSR1, SSX2IP, ST13, ST3GAL6, ST6GAL2, ST8SIA1, STAC, STAT5B, STMN1, STMN2, SULF2, SV2C, SYN2, SYNE1, SYNGR3, SYNJ1, SYNPR, SYT1, SYT17, SYT4, SYTL4, TACC2, TAGLN3, TBC1D15, TBC1D30, TENT5A, TET2, TGIF1, THRB, TICRR, TIMM13, TIPARP, TIPE3, TLE1, TLE5, TLL1, TMCC3, TMED8, TMEFF1, TMEFF2, TMEM131L, TMEM229B, TRAIP, TRARG1, TRHDE, TRPC5, TRPM3, TSKU, TTC38, TTC7B, TUBA4A, TUBB2A, TXLNG, UBLCP1, UBXN2A, UCHL3, UHRF2, UNC5A, UNC5D, UQCRFS1, USP10, USP13, USP22, USP31, UST, VAMP2, VASN, VAT1L, VLDLR, WDR1, WHRN, WNK1, WSB1, WSCD1, XKR7, XKRX, XPR1, XRN1, YIPF6, YPEL1, YPEL2, YWHAG, YWHAH, ZBTB44, ZDHHC13, ZDHHC2, ZFAND6, ZFC3H1, ZFHX4, ZMAT4, ZMIZ1, ZMYND11, ZMYND8, ZNF280D, ZNF292, ZNF346, ZNF462, ZNF704, ZNF839
Column: 12864_2018_4578_MOESM1_ESM.xlsx-Table_S6-Table_S6_List_of_genes_that_are_differentially_regulated_in_Area_X_vs_VSP

Genes (16): CDH8, CPNE4, DLGAP2, DOK4, FABP5, KCNK2, KCNQ5, LPAR1, MTCL1, NMB, NRXN3, SCN3B, SLC8A1, SNCA, TIPE3, TUBB2A
Column: 12864_2018_4578_MOESM1_ESM.xlsx-Table_S15-Table_S15_Unique_and_shared_markers_of_song_system_nuclei

Genes (51): ABCC5, ADCYAP1, APOH, C1QL3, CAMK4, CAVIN4, CHODL, CNNM1, CNTNAP2, CWC22, DAB1, DPP10, EPS15, FAT3, FNDC9, FRZB, FSTL4, INSM1, KCNIP1, KCNS1, KCNS2, KIF27, KLHL13, LGALS1, LRATD1, LRRTM2, MAML2, MAP4, MBP, NPY1R, PDE5A, PDE8B, PFKP, PLP1, PLPP4, PRKAR1B, PRKCA, PVALB, RELN, RFTN1, RNF157, RSPO3, SDC1, SEPTIN12, SHC3, STK39, TIMP3, UAP1L1, UGT8, ZDHHC22, ZEB2
Column: 12864_2018_4578_MOESM1_ESM.xlsx-Table_S15-Unnamed_1

Genes (28): AGPAT3, ARHGEF7, ARPC5, ARPP21, BAIAP2, C2CD4C, CABP1, CDO1, CNOT6, CPNE2, CXXC4, DACT1, DOCK4, HMGXB4, KCNC2, KIF26B, LDLRAD3, MARCKS, NELL1, NOL4, NR3C2, PLXNC1, RPRML, SHANK2, SHISA9, STMN1, SV2C, TMEFF2
Column: 12864_2018_4578_MOESM1_ESM.xlsx-Table_S15-Unnamed_2

Genes (352): ABCA2, ABCA5, ACAP3, ACLY, ACSBG2, ADAMTS6, ADAMTS8, ADCYAP1R1, ADGRA1, ADGRB3, ADGRV1, ADM, ADRA1D, AKR1B10, AKR1D1, ALDH1A2, ANKRD33B, ANKRD44, ANTXR2, APMAP, ARFGAP3, ARHGAP20, ARHGDIB, ARHGEF4, ARSG, ARVCF, ATXN7L1, B3GAT2, B3GNT2, BAZ2B, BCAP29, BCL11B, C11orf87, CABLES1, CABLES2, CACNA2D1, CALCR, CAMKK1, CAND1, CAVIN1, CBLN2, CCK, CD59, CD99L2, CDH6, CDK14, CDR2L, CDS1, CEMIP, CHRM4, CHST2, CHTOP, CIRBP, CKAP2, CKMT1A, CLDN11, CLTA, CMPK1, CNIH3, CNN3, COL12A1, COL21A1, COPS3, CREB1, CRHBP, CRISPLD1, CRYBG1, CUX2, CXCL12, CYP19A1, CYSTM1, DCHS1, DHCR24, DHCR7, DHX35, DIAPH1, DIP2A, DLD, DNA2, DNM1L, DNM3, DRAXIN, DUSP16, DUSP5, EHD3, ELMOD1, ENTPD3, EPB41L2, EPB41L5, EPRS1, EVC, EXOG, FAM110D, FAM13A, FASN, FAXC, FER, FKBP15, FLRT2, FOSL2, FOXP1, GAPVD1, GBX2, GCSH, GGT7, GIN1, GLRA2, GOT1, GPI, GPR12, GPR155, GPR27, GPR50, GPSM2, GRAMD4, GUCY1A1, H3-3B, HCN1, HDLBP, HERC4, HMGN1, HOPX, HS2ST1, HSF2BP, HTATIP2, HTR1F, IFT172, IFT22, IGF1, IL1R1, IL4R, IMMT, ITPRIPL2, JHY, JMJD4, JTB, KCNMA1, KCNS3, KCTD4, KHDRBS3, KIAA0513, KIF21A, KLC1, KRAS, LGI1, LGI2, LGMN, LHFPL6, LINGO2, LMBR1, LMO1, LMO2, LPIN1, LRRIQ1, LSAMP, LTBP1, LUC7L3, LURAP1, LYPD1, MAOB, MAP2K6, MAPDA, MAPRE2, MARCHF5, MBTD1, MCU, MED27, MEGF6, MFSD6, MGST3, MICU1, MRC1, MRPL28, MRPS31, MSANTD3, MSANTD4, MTMR2, MYOC, NADSYN1, NAMPT, NBL1, NCALD, NDRG1, NDRG4, NDUFA9, NECAB2, NEFL, NELFCD, NEURL1, NEUROD1, NFAM1, NFE2L1, NFKBIZ, NISCH, NOP58, NPAS2, NT5DC1, NTS, NTSR1, NWD2, OXLD1, P2RY1, P2RY8, PATJ, PDGFRA, PDZRN3, PGAP2, PGM1, PIGF, PLD1, PLPPR4, PNLDC1, POMGNT2, POP1, PPFIBP1, PPM1E, PPP1R2, PPP3CB, PRCP, PRDX6, PRELP, PRKCD, PRKCZ, PRPF6, PSEN1, PTGER4, PTPA, PTPRF, RAB11FIP3, RAB21, RAB36, RABGAP1L, RAI1, RAP1A, RAP1GDS1, RASD2, RASL12, REV1, RFX3, RFXAP, RGS12, RIMS2, RIMS4, RNF152, RNF17, RNF182, RNPEPL1, ROBO1, RPL11, RPL18A, RSRP1, RUNDC3B, S100B, SACS, SAMTOR, SAP30L, SCRN1, SCUBE1, SEC14L1, SEMA3E, SEPTIN12, SERBP1, SFT2D1, SGCD, SKIC3, SLC22A23, SLC24A2, SLC35A1, SLC35H1, SLC4A4, SLC7A2, SLC9A7, SLCO3A1, SMOC1, SMOX, SMS, SNAP25, SNCG, SNRK, SNX10, SOD2, SORBS2, SOX4, SPSB4, SPTAN1, ST8SIA6, STK11IP, STMN3, STXBP5L, SULF1, SUPT7L, SV2B, SYBU, SYCP1, SYF2, SYNC, SYT10, TBCC, TCERG1L, THBS4, THY1, TIAM1, TK1, TKT, TLNRD1, TMEM100, TMEM164, TMEM41B, TMEM50A, TMEM74, TMTC1, TMX4, TNC, TOB1, TOMM70, TOR1B, TRABD, TRAPPC9, TRIB2, TRIM8, TSPAN4, TSPAN9, TTC14, TTC39A, TTC8, TTLL4, TTLL7, TUBGCP5, TWSG1, UBE2E1, UBE2E2, UBE2J2, UCP3, UHMK1, UNC119B, USO1, USP1, USP24, USP46, UTS2B, UXS1, WASF1, WLS, WNT5A, WWC1, ZDHHC6, ZFP91, ZNF384, ZNF385B, ZNF423, ZNF706, ZNRF2
Column: 12864_2018_4578_MOESM1_ESM.xlsx-Table_S15-Unnamed_3

Genes (1215): A2M, AARS2, AASDH, ABCB1, ABHD12, ABL1, ABRACL, ABRAXAS2, ABTB1, ABTB2, ACBD3, ACMSD, ACOT8, ACOX1, ACOX3, ACP6, ACSL6, ACTA1, ACVR2A, ADAM12, ADAM17, ADCY9, ADGRA2, ADGRB2, ADGRL2, ADHFE1, ADNP, ADORA1, ADPRH, ADPRM, ADRA2C, ADSS2, AFAP1L2, AGA, AGAP1, AGK, AIFM1, AKAP14, ALDH3A2, ALKBH3, ALKBH8, ANGPT4, ANKRD26, ANKRD9, ANKS3, ANKS6, ANOS1, ANP32B, ANXA4, AP3S2, APCDD1L, APIP, APLP2, APOA1, APOO, APRT, AREL1, ARFGAP2, ARFRP1, ARG2, ARHGAP15, ARHGAP18, ARHGAP31, ARHGAP39, ARHGEF6, ARIH2, ARL8A, ARMC3, ARMC6, ASB14, ASB3, ASCC2, ASCL3, ASPA, ASPNAT, ASS1, ATF6, ATG16L1, ATG2B, ATOSB, ATP5MC2, ATRN, ATXN1, ATXN10, ATXN7, AZI2, B3GAT1, B4GALNT4, B4GALT1, BAALC, BAG2, BARD1, BBLN, BBS2, BCAR1, BCHE, BCL11A, BEND7, BHLHE40, BICRAL, BLTP2, BPHL, BSN, BTBD6, C11orf24, C11orf58, C11orf96, C12orf75, C17orf75, C1orf50, C22orf23, C3orf70, C7orf25, C8orf48, CA13, CA8, CA9, CACNB2, CACNG2, CACNG3, CANX, CAPN7, CARHSP1, CARNMT1, CARTPT, CBARP, CBFA2T2, CBLL1, CBR4, CC2D1B, CC2D2A, CCDC137, CCDC167, CCDC51, CCDC77, CCDC80, CCN4, CCNYL1, CCSAP, CCSER2, CD151, CD24, CD38, CDADC1, CDAN1, CDC20, CDC25A, CDC37L1, CDC42BPA, CDC42SE1, CDH5, CDIN1, CDK19, CDK2AP1, CDK5R2, CDKL5, CDKN2C, CECR2, CELF6, CENPM, CEP19, CEP44, CEP78, CFAP43, CFAP90, CGN, CH25H, CHAC1, CHCHD10, CHD1L, CHD4, CHGA, CHL1, CHM, CHP1, CHRM5, CHSY3, CIRSR, CITED4, CLCN5, CLCN6, CLIC4, CLN8, CLSTN3, CLUH, CLVS1, CLYBL, CMC4, CMTR1, CNEP1R1, CNOT1, CNOT8, CNP, CNPPD1, CNTN3, CNTN4, CNTNAP5, COA3, COBL, COG2, COG4, COG7, COL7A1, COLEC11, COPS8, COQ3, COQ4, COQ7, COX15, COX18, COX19, COX20, COX7A2L, CPM, CPN1, CPT1A, CRCP, CRHR2, CSK, CSMD2, CSNK1G2, CSPG5, CTCF, CTHRC1, CTNNBL1, CTSD, CTSL, CTSO, CTSV, CTTN, CUX1, CXXC5, CYTH1, D2HGDH, DAP3, DBR1, DBX2, DCBLD1, DCBLD2, DCDC2, DCTD, DDX18, DDX19B, DDX31, DDX46, DDX51, DEGS1, DENND3, DENND4A, DENND4C, DEPP1, DEPTOR, DGKD, DGKH, DGKZ, DHRS12, DHRS7, DHRSX, DHX37, DHX57, DICER1, DIDO1, DIP2C, DIRAS3, DKK3, DMBX1, DMXL1, DMXL2, DNAAF10, DNAH12, DNAJC24, DNAJC25, DOLPP1, DOP1A, DPF3, DPH7, DPY19L1, DRD5, DUSP15, DUSP19, DYDC1, DYNC1H1, EAPP, EBF3, EBNA1BP2, EDARADD, EEPD1, EFCAB7, EGFLAM, EGR2, EHD4, EHHADH, EIF2B1, EIF4B, EIF4G1, EIF4H, ELN, ELOVL2, ELOVL5, ELP2, EMC2, ENDOD1, ENTPD5, ENTPD7, EPC1, EPHA6, ERC1, ERH, ETAA1, ETFA, EXD2, EXD3, EXOC1, EXOC2, FAAH, FABP3, FAM124A, FAM133B, FAM135B, FAM167A, FAM171B, FAM174A, FAM20B, FAM53A, FANCL, FARP1, FASTKD2, FAT1, FBLIM1, FBLN2, FBRSL1, FBXL2, FBXO2, FBXO3, FBXO4, FBXO48, FCHSD1, FEM1A, FEM1B, FERMT2, FERRY3, FGD5, FGF8, FGF9, FHIT, FITM2, FJX1, FKBP5, FKBP8, FLI1, FLT1, FN3K, FNDC1, FNDC5, FOLH1, FOS, FOXG1, FOXJ1, FOXN3, FOXO3, FOXRED1, FPGS, FRA10AC1, FRYL, FUCA2, FXYD6, FZD1, FZD7, G2E3, GAA, GABPA, GABRD, GABRG3, GAD2, GADD45A, GALM, GALNT14, GALNT17, GART, GCHFR, GCLC, GCLM, GDAP2, GDF3, GDPD5, GEMIN5, GEMIN8, GFRA1, GGA1, GGH, GGT1, GGT5, GINS3, GJA1, GJB7, GJD3, GK5, GLG1, GLRA3, GLT1D1, GLYCTK, GMCL1, GMNN, GMPS, GNB1L, GOLGA3, GPAM, GPAT4, GPATCH1, GPBP1L1, GPC4, GPNMB, GPR107, GPR158, GPR180, GPR37L1, GPR63, GPR75, GPR83, GPRIN1, GRB10, GRIA1, GRIN3A, GRIP2, GRM2, GRM4, GRTP1, GSTA2, GSTA3, GSTO1, GSTZ1, GTF2A2, GTF2H2, GTF2H3, GTSF1, H2AX, HAUS8, HCFC2, HDAC2, HDHD5, HEATR1, HECW1, HEPH, HERC1, HEXD, HEYL, HHAT, HIVEP3, HMBS, HMG20B, HMOX1, HMOX2, HNRNPLL, HOMER2, HPCA, HPS5, HSD17B7, HSFY2, HSP90B1, HSPA12A, HSPB8, HSPBAP1, HTR1B, HTR2C, HYI, ICOSLG, IDH1, IDNK, IER3IP1, IER5, IFFO2, IFT25, IFT46, IFT54, IGFBP5, IGFBP7, IGSF1, IKZF5, IL17RA, IL1B, IL1RAP, IL6ST, IMMP2L, IMPACT, ING1, INHBB, INPP5B, INPP5D, INPP5F, INSYN2A, INTS2, INTS6L, IPMK, IPO8, IQCK, IRX1, IST1, ITFG2, ITGA4, ITGA9, ITPK1, ITSN1, JAGN1, JAM2, JCAD, JPT2, KANK3, KATNBL1, KBTBD11, KCNA2, KCND3, KCNG1, KCNIP2, KCNJ2, KCNJ4, KCNJ8, KCNK15, KCNT2, KCTD15, KCTD3, KCTD9, KDM1A, KIAA0040, KIAA0232, KIAA0408, KIAA0930, KIAA1328, KIF4A, KITLG, KLF12, KLF8, KLHDC8B, KLHL12, KLHL14, KLHL18, KLHL20, KLHL24, KLHL27, KMT2C, KREMEN1, KSR1, KYAT1, L3MBTL3, LAMC1, LAMP2, LAMTOR2, LARGE1, LARP4, LCMT2, LEF1, LFNG, LGALS8, LHFPL2, LHFPL3, LHFPL4, LHX9, LIMCH1, LIMK2, LLGL2, LLPH, LMAN1, LMO7, LMTK2, LNX2, LPIN2, LPL, LRBA, LRP1B, LRP4, LRRC10B, LRRC32, LRRC3B, LRRC75A, LRRC75B, LRRC8D, LRRN1, LRRN2, LRRTM1, LRRTM4, LSM14A, LSM14B, LTN1, LZTR1, MAB21L1, MAD2L1BP, MAEA, MAGT1, MALSU1, MAN1B1, MAP3K4, MAPK8, MAPRE1, MAPT, MARCHF2, MARCHF8, MATN3, MBD4, MBOAT1, MCAM, MCF2, MCM10, MCM2, MCM3, MCM4, MCMBP, MCRIP2, MDH1B, MDM2, MEAF6, MED13, MED24, MESD, METTL16, MFGE8, MFSD11, MFSD12, MGAT4C, MGAT5B, MGP, MICAL3, MIER1, MIF4GD, MINDY2, MISP, MITF, MKI67, MKNK2, MKRN2, MLLT3, MMGT1, MND1, MOB2, MOB3A, MOB3B, MOK, MON1A, MORC2, MPG, MPHOSPH9, MPPE1, MPRIP, MPV17L, MPZL1, MRM2, MRM3, MRPL19, MRPL38, MRPL46, MRPL50, MRPL53, MRRF, MRS2, MSH4, MSI1, MSRB3, MTA1, MTCL2, MTF1, MTHFD1, MTIF2, MTM1, MTPAP, MTRES1, MUC2, MUTYH, MXRA5, MXRA7, MYO10, MYO5B, MYT1, NAA30, NACC2, NAT10, NCF4, NCKAP5, NCLN, NCS1, NDFIP2, NDP, NDUFA8, NELFB, NFIC, NFKBIE, NGEF, NIFK, NIP7, NIPSNAP2, NIPSNAP3A, NKAPD1, NKD1, NKX2-1, NMRK2, NMUR2, NOC2L, NOD1, NOG, NOL10, NOL7, NOTCH1, NOTCH2, NPL, NPRL2, NPW, NR2C1, NREP, NRN1, NRP2, NSD1, NSMCE1, NSUN2, NT5DC3, NTM, NUBP1, NUP107, NUP160, NXPH1, OAF, OASL, OIP5, ORC5, OSBPL10, OTX2, OXSR1, P2RX4, P3H4, PABIR1, PAFAH1B2, PAIP2, PALLD, PALM2AKAP2, PANX2, PARL, PARM1, PARP11, PARP16, PARVB, PAXIP1, PBX1, PCNX2, PCSK1, PCYOX1L, PDCD5, PDCD7, PDE12, PDE3A, PDGFC, PDIA4, PDLIM7, PECAM1, PEMT, PEX11A, PEX13, PEX14, PGAM5, PHC3, PHF21A, PHF24, PHYH, PHYHIPL, PIBF1, PICK1, PIGA, PIGG, PIGO, PIGP, PINK1, PISD, PKDCC, PKIA, PKP2, PLA2G6, PLAAT1, PLCB1, PLCB4, PLCE1, PLCL2, PLEKHA1, PLEKHA5, PLEKHA8, PLEKHG1, PLEKHG4, PLEKHO2, PLPBP, PLS3, PLXDC2, PLXNA1, PLXNB2, PM20D1, PMCH, PMP22, PMPCA, PMPCB, PMS1, PMS2, PNPLA3, PNRC2, POC5, PODN, PODXL, POLG, POLR1A, POLR3H, POM121, PON2, POU4F3, PPHLN1, PPM1B, PPP1R3C, PPP2R2A, PPP2R5A, PPP2R5E, PPP4R1, PPRC1, PRDM10, PRDM15, PREP, PRKAA2, PRLHR, PRPF40A, PRPS1, PRPSAP1, PRR14L, PRRC2C, PRRG3, PRTFDC1, PSMC3IP, PSMD4, PSME3, PTCHD4, PTGFRN, PTGR1, PTGS1, PTP4A3, PTPMT1, PTPRK, PTRH2, PUF60, PWWP2A, PXDC1, QPCT, QSOX2, QTRT2, R3HCC1L, R3HDM1, R3HDM4, RAB10, RAB11FIP2, RAB22A, RAB28, RAB33B, RAB43, RAB8A, RAB8B, RABEPK, RABGEF1, RABGGTB, RAD23B, RAD50, RAD54L2, RALGDS, RANBP3, RARG, RARRES1, RARS1, RASGRF1, RBBP5, RBFOX2, RBL2, RBM6, RBMS3, RCAN1, RCHY1, RCOR1, RDH14, RDX, RECK, RECQL, REEP2, RELCH, RET, RETREG1, RFC1, RFC2, RFXANK, RGS6, RHOJ, RHOT1, RIC3, RILPL1, RIMOC1, RIPK2, RITA1, RNASEH2B, RNASET2, RND2, RNF126, RNF130, RNF149, RNF151, RNF24, RNF34, RNF4, RNF8, RPA3, RPAIN, RPH3A, RPL18, RPRD1A, RPS11, RPS27L, RPS6KA1, RPUSD3, RRAGA, RRP7A, RRP8, RSBN1, RSPH3, RTCA, RTCB, RTKN2, RTN4R, RUNX1, RWDD4, RXRA, RYR2, SAFB, SAFB2, SAG, SAMD11, SAMD8, SATB2, SAXO2, SAXO6, SBSPON, SCAMP4, SCARB1, SCN2A, SCO1, SCPEP1, SDC2, SDF2, SDHA, SDHAF4, SDK2, SEC11A, SEC24C, SEC61B, SEMA3D, SEMA4A, SEMA4D, SEPTIN11, SEPTIN8, SERPINH1, SETD7, SETD9, SGCG, SGCZ, SGSM3, SH3D19, SHISA5, SHISAL1, SHLD2, SHPRH, SHROOM2, SHROOM4, SIDT1, SIK1, SIL1, SIN3A, SIRAL2, SIRPA, SIRT1, SKA2, SLC12A5, SLC16A1, SLC16A14, SLC18A2, SLC1A2, SLC25A1, SLC25A10, SLC25A22, SLC25A24, SLC25A28, SLC29A4, SLC2A12, SLC35A4, SLC35D1, SLC38A12, SLC38A7, SLC39A12, SLC44A1, SLC48A1, SLC4A8, SLC6A11, SLC6A17, SLCO1A2, SLCO4A1, SLCO5A1, SLIRP, SLMAP, SMAD1, SMAD7, SMARCA2, SMARCB1, SMC2, SMG6, SMIM18, SMIM7, SMPDL3A, SNAP29, SNED1, SNIP1, SNX5, SNX6, SOCS4, SORCS1, SORCS2, SORL1, SOX11, SOX14, SOX30, SP5, SPATA20, SPEG, SPHKAP, SPIRE1, SPON2, SPPL2B, SPRING1, SPTLC2, SRBD1, SRGAP1, SRSF11, SRSF7, SSBP2, ST14, ST3GAL5, ST6GAL1, STARD9, STC1, STK32B, STUM, STX17, STX7, STXBP3, STYK1, SUGCT, SUGP2, SUMF1, SUMF2, SURF4, SUSD6, SVIL, SYAP1, SYNGR2, SYT12, SYT16, SYT2, SYT7, SZRD1, TAF1A, TAF4, TASP1, TAX1BP1, TBC1D14, TBC1D16, TBC1D19, TBL1X, TCEA1, TCHP, TCTN3, TDRD1, TECPR2, TFDP2, THG1L, THOC1, TLCD1, TLCD4, TM6SF1, TMBIM4, TMCC1, TMEM117, TMEM128, TMEM132A, TMEM132C, TMEM141, TMEM150C, TMEM151A, TMEM151B, TMEM170B, TMEM200C, TMEM201, TMEM231, TMEM234, TMEM255A, TMEM260, TMEM267, TMEM38B, TMEM47, TMEM59L, TMEM68, TMEM69, TMEM86A, TMEM87A, TMEM8B, TMEM97, TMPRSS9, TMT1A, TNFAIP1, TNRC18, TOP1, TPD52, TPRA1, TRAF5, TRIB1, TRIM25, TRIM33, TRIM37, TRIM39, TRIM69, TRMT10B, TRMT13, TRPM7, TRPV1, TRRAP, TSC2, TSPAN14, TSR1, TTC9, TTC9B, TTLL10, TUBGCP4, TUT4, TVP23A, TXNDC12, TXNRD1, TXNRD2, TYR, TYW3, U2SURP, UBA6, UBAP1L, UBE2G2, UBE2J1, UBE3B, UBFD1, UBOX5, UBTD2, UBXN7, UCHL1, UFL1, ULK3, UNG, UPF2, UROD, USP14, USP16, USP7, UVRAG, UVSSA, VAMP1, VANGL2, VASH2, VAV2, VIM, VIP, VPS51, VWA1, VWDE, WDFY1, WDR43, WIPI2, WNT7B, WRN, WWC3, WWP2, XKR6, XPO4, XRCC6, YARS1, YBX3, YDJC, YKT6, ZAR1L, ZBTB18, ZBTB20, ZBTB25, ZBTB26, ZBTB37, ZC2HC1A, ZC3H11A, ZC3H12A, ZC3H13, ZFAND1, ZFP36L1, ZFP36L2, ZFPM2, ZFYVE9, ZHX1, ZIC1, ZIC2, ZMAT3, ZMYM3, ZNF277, ZNF341, ZNF366, ZNF451, ZNF512B, ZNF513, ZNF593, ZNF710, ZNRF1, ZNRF3, ZRANB3, ZXDC
Column: 12864_2018_4578_MOESM1_ESM.xlsx-Table_S15-Unnamed_4

Paper: PMC5883274 (part 2 of 3)
